Paper: PMC5051675
Gene lists read by software from the paper's tables and supplementary files (Rummagene). Names were converted to human gene symbols, whatever the organism studied; row order is not kept.

Column: pone.0164058.s003.doc-0-Gene
Caption: 25 related known large indels in these genes were also included in this panel (**S2 Table**)  25 known gross mutations included in multi-gene panel.(DOC)  Click here for additional data file
Genes (12): HSD17B4, SLC25A13, CFTR, ABCC2, ABCB11, CYP27A1, GALT, UGT1A1, FAH, JAG1, ALDOB, ATP8B1
